Source: Rummagene, which extracts columns of genes from supplementary tables. Genes are given as human symbols even where the study used another organism, and not in the table's order.

Genes (176): ATOH8, MMP14, TRPV4, ESPN, HSD11B2, PRSS8, CRTAM, SAP30L, HDAC1, ZNF438, LAMB2, CA9, COX6A2, CTNS, CDC42BPG, DPF2, TMEM72, CNPY1, SMPDL3B, TSPAN11, COL5A1, H2AZ2, SLC2A4RG, RIT1, CLDN3, PLIN2, ZMAT1, MTFR1, HMGB2, KCP, NECAP2, VASP, PDLIM1, H4C16, ZIC5, HMG20B, PDPN, RHOJ, SLC28A3, IQCK, CFAP210, OTX2, DEFB1, RHBG, NUDT5, CDH15, PTH2, HAND2, PIH1D2, FAM181B, FAT2, PAX3, HES1, EN1, IL16, WSCD1, TNIP2, TTC14, UCMA, LBX1, ANG, HADHA, CASC3, KRT8, CFAP141, TUBB6, CTSV, LAMC2, CDK2, TP73, CLNS1A, BARHL1, CLCNKB, C2CD4B, SKOR2, PNRC1, UNCX, TMEM190, GALNT5, PPP1R42, TTLL4, TMEM216, PTBP1, DYNC2I1, PAGE4, RBPJ, COL8A2, TGIF1, SLC12A4, ZP2, ARHGEF40, DHRSX, FGF3, CALCA, TFAP2B, EN2, IRX2, KRT18, TGIF2, SERPINH1, METAP1D, YBX3, KISS1, RIBC1, NEDD1, MCCC1, AJUBA, LMX1A, CPLX4, BCL2L12, MYCBP, CHRAC1, HVCN1, PLIN3, PRSS22, PCP2, CLIC1, IRX1, SCT, IRX5, TLX3, DNALI1, CFAP300, TP53I13, DRC10, ITGB5, BBOF1, RYK, NAGA, PRKD3, ICE2, SALL2, PODNL1, SPINK6, BOC, GSTM2, LRRC1, ATOH1, TCEA3, DYNLT4, LRRC3B, HMSD, TCTN1, CCNJL, ACTL6A, RAB20, KLK10, GYPC, ARAF, CD164L2, HAUS4, CFAP77, APOM, DAO, SZRD1, LPCAT3, ANXA2, IRX3, COL13A1, EFHB, SORBS3, EMP2, SERTAD3, EML3, PAX6, SDCCAG8, CIROZ, CCDC134, PCBD2, PRPH, CNN3, AMY2B, NUBP1, SEPHS1, SLC4A2, PHF19
Column: 12031_2015_641_MOESM9_ESM.xls-Sheet1-Unnamed_8

Genes (34): TIMP2, FAM20A, ANKRD6, RBM23, GRIN2D, HOMER2, RGS19, PRMT6, GPR135, ASIC2, B3GAT2, HPGD, COQ2, DYRK3, NR2F2, KPNA2, ZWINT, GMDS, CRYGD, YKT6, LMO1, GSX1, GALNTL6, CTNNB1, CFAP157, CD36, PCOLCE2, NR2F1, ECEL1, RAB3B, WNT4, PGRMC1, FST, KCNJ5
Column: 12031_2015_641_MOESM9_ESM.xls-Sheet1-Module5

Genes (35): ANKRD6, TIMP2, NR2F1, GPR135, FST, GSX1, KCNJ5, HPGD, WNT4, FAM20A, B3GAT2, ECEL1, ASIC2, CD36, RGS19, HOMER2, GRIN2D, LMO1, CRYGD, GMDS, PGRMC1, PRMT6, COQ2, YKT6, SHISA6, KPNA2, CTNNB1, NR2F2, RAB3B, GALNTL6, ZWINT, RBM23, CFAP157, PCOLCE2, DYRK3
Column: 12031_2015_641_MOESM9_ESM.xls-Sheet1-Unnamed_10

Genes (567): PDE4A, MDH1B, DKK3, VWA5A, MPP7, PINK1, WBP2, ZFYVE28, NGF, KCNC2, DPT, SMYD3, CEACAM21, PDZD7, TMEM38A, SYCE1, COX11, CA7, ABTB3, SMAP2, DNAJB9, ABCG4, ADGRA1, PPP2R2C, CKMT1A, RLIG1, DHRS11, CTXN3, C6orf136, TMEM267, WNT10A, NRSN2, ART3, CPLX1, MREG, FREM3, HLA-DQB2, BAP1, HTR2A, TMEM59L, NSMCE3, HPRT1, STAMBPL1, CPNE4, DRD5, SMIM43, OSTF1, PPP6R1, QPCT, STYK1, MYOM2, RGS4, EGR1, SNAP25, SLC25A23, AUH, ARMC10, SCN4B, KCNJ9, AVPI1, TNFSF9, THY1, NPAS2, PRMT8, PNMA3, RCN2, GRPEL1, KCNT1, CNTNAP1, SYP, PABIR1, LRTM2, RASSF5, NGEF, APOL2, AP4S1, PRTN3, KRT5, GOT1, REEP5, THEM4, ADPRHL1, SNCA, SNX32, ARHGEF4, CRELD1, MYPOP, RTN3, BABAM2, GPR3, TMEM17, WARS1, ANKRD29, UQCC1, PPP2R5C, COMMD10, TMIE, PRKN, RPA3, SKP1, FBXO34, ST8SIA3, NMRK1, DUSP3, KCTD8, LNP1, CCNDBP1, PWWP3B, ANXA6, P2RX5, NUDT15, CDIP1, ATP6V1D, LGMN, CASQ1, SLC38A8, SYNPR, PACSIN1, SLC67A1, MAP6, VXN, ERLEC1, CREG2, CHRD, TPMT, TOLLIP, CYP46A1, GCNT4, GLS2, GALNT14, DMTN, CACNB1, KCNC4, RCAN2, UGP2, OAT, KRT222, COMMD8, P2RX6, SERPINI1, ENTPD3, PNMA8B, GDE1, NDRG4, VAMP2, PIGZ, WARS2, CREG1, ST3GAL5, ACP1, MGAT5B, CACYBP, RPH3A, PPP1R3F, PPL, CRACDL, RHBDD2, LYSMD2, GPR141, TCEAL7, ADTRP, KCTD1, CDK5R2, SRXN1, CPXM2, OR14I1, PKIB, PNCK, CMTM4, TTC7B, STRIP2, AHSA1, ATP6V1E1, DGKZ, B3GLCT, WNT2B, NRSN1, DGAT2, CHCHD7, GAD2, ICA1, HRH1, SMYD2, TMEM132D, RAPGEFL1, CA10, MCHR1, SMAD3, PCSK1, SPTSSB, YAF2, PSMG1, EPHX4, CMSS1, MAPK13, TRPV2, ISCA1, MEPE, RASL10B, PIGX, STARD4, KCNH4, GJD2, TMEM242, ARL6IP5, TOM1L1, PVALB, OSBPL1A, SNURF, RANGAP1, HTR3B, CALCB, SERPINF1, WNT10B, OPN3, SKAP2, IQSEC1, CHN1, CALM2, FNDC9, MAP1LC3B, PPIP5K1, PAIP2, DDN, SV2C, CAMK2A, ADAMTSL2, NRG4, PDE8B, GABRD, C7orf25, LHFPL5, IQSEC3, TIMM23, HTR6, TPD52, INSM2, CALB1, CPNE6, SDHAF3, TPBG, EXTL1, VAPA, ARF3, ARPC5L, OGDHL, SLC25A14, FYRD1, ATP6V1G2, HSPB3, CCK, EPOP, SDR16C5, TM2D2, YPEL5, CHRNA6, MCHR2, NECAB2, CRBN, GLRX2, BCAP29, PIM2, KCNJ4, MRAP2, MRPL35, NKIRAS1, RASD2, PFN2, IL34, TTC39A, RRAGA, SYNPO, HRH2, RDH12, STAR, ADCYAP1, SLC30A3, SYT17, MAS1, NRGN, TBC1D13, DRP2, PDK3, ERGIC2, PTHLH, LYPD5, HLA-DQB1, MKX, RELL2, MDH1, BAG2, FADS6, GNA15, DPYS, RASGEF1A, PRKCD, PRKCG, SLC6A7, NGB, CALM3, SNPH, GBA1, RAB37, LPCAT4, GAL, RETREG1, NLK, MLXIPL, PFKP, CORO6, PCARE, COG1, LIMK1, PGK1, STAC2, OSBPL3, ANXA11, WNT2, FLOT2, PRKAR1B, PRRT3, CPNE5, ABLIM2, RFPL2, CAP2, FBXO9, SUSD4, HPCA, OSCP1, CHRM4, TAFA4, KCNH1, CAMK2N1, SLC32A1, KCNK13, CCDC92, CYFIP2, FBLN7, CAP1, ACTR1B, C12orf76, NDUFAF4, CHRM1, MRS2, RAB3A, STK32C, KCNG2, RAB11FIP5, OLR1, IARS2, SCG5, MYADML2, ADRB1, AGBL4, VGF, GSKIP, RTBDN, DYNLT3, DCAF11, NPAS4, TUBA1B, GLIPR1, PANX2, ATXN7L3, NSUN4, PHYHIP, TIGAR, RBP4, KCMF1, PACRGL, YARS2, PELI3, PLPP7, RAP1GAP, GNG13, ABHD12B, PDE2A, ASB2, SRD5A3, NEFH, ITPKA, SSTR3, FOSB, SH2D5, ZFAND1, IMPA1, SVOP, BDNF, TMEM41A, CAMK1G, AP3S2, YPEL3, TCEAL1, NGRN, EHD3, WDR41, TOMM34, YPEL4, BECN1, TCEAL6, C1D, ATG7, GSG1L, GGCT, EGR4, KCNF1, PRKCB, VWC2, NAGPA, KIF17, CLUL1, SLC29A1, INPP5A, MTCH1, RHEBL1, NCS1, BNIP3, KCNMB4, ARHGAP26, DUSP14, ARHGEF25, CLEC2L, PEX11B, GPR83, LGI1, RASAL1, SLC22A17, ARC, DTNB, AP2M1, MAP1LC3B2, PAM, SCN2B, COPS8, DGKB, CAMTA2, SLC17A7, ICMT, HRH3, NME5, KLK5, KCNH3, OR2L13, BAIAP3, PDE1B, KCNS2, SIAE, BMAL1, ZMAT4, FBXO16, ABTB1, EEF1E1, TRAPPC13, GPI, TUBA8, IRAG2, ENOPH1, HTR1E, RASD1, MTRF1L, HCCS, MANSC1, SNCB, STXBP5L, BRINP2, COQ10B, FNDC5, CPNE9, SMPX, PLA2G12A, LDHA, KLF16, STPG1, GHITM, RXFP1, NAPA, CTSB, ADAMTS8, CACNB2, SPRYD7, GLO1, DNAJC12, IFT57, TRPM2, PPP4R4, EGR3, NMU, ICAM5, BARX2, CBLN4, WSCD2, GPR61, TOX2, RNF157, CHRNA2, RAB40B, HSP90AB1, TYRP1, RGS14, NRXN3, SULT4A1, MED8, TPRG1L, SLC9A5, HTR1D, CYGB, MAPRE3, STAT4, AK5, GFM2, NPPC, RBM11, BORCS5, C3orf18, WNT1, TAMALIN, OPRD1, SOWAHA, DNAJA4, ABITRAM, RASGRF2, CYCS, CYB5B, TMEM70, EGR2, SCN1B, IGSF8, RASGRF1, VSNL1, SMIM11, TWIST2, HLF, LIAS, KCNMB2, PLD3, VIP, DGKA, GAD1, SUCLA2, MAP2K1, SEPHS2, KCNAB2, CRH, ATP6V1H, MAP1A, SLC7A4, EPDR1, YWHAH, PTGS2, SPRYD3, CX3CL1, KCNN1, MAST3, UBE2B, FAM131A, KAZN, PITRM1, SLC25A4, SNAPC5, CRTAC1, RGS2, HIPK4, MAPK10, OCIAD1, CACNG3, FHL2, FBXL16
Column: 12031_2015_641_MOESM9_ESM.xls-Sheet1-Module6

Genes (569): AUH, LZTS3, QPCT, STPG1, PDK3, RAB40B, RBM11, MRPL35, ERLEC1, BDNF, DUSP3, VXN, WNT2, MEPE, FLOT2, HRH3, SLC9A5, FHL2, ST8SIA3, RGS14, BECN1, RLIG1, ARHGEF25, CACNG3, NDUFAF4, PCSK1, ISCA1, PPP1R3F, ABTB3, SLC25A14, FBXO16, GSKIP, CPNE9, TOM1L1, TTC7B, RAB3A, THEM4, NGRN, HTR1E, SH2D5, SPRYD3, LRTM2, CRBN, RPA3, AHSA1, ARHGAP44, B4GAT1, PPL, VSNL1, ATP6V1D, GAD2, TCEAL7, PFKP, RASGRF1, TTC39A, SDR16C5, SLC25A23, SMPX, ERGIC2, KCNAB2, ATP6V1E1, CHRNA6, ICMT, RBP4, PDZD7, EGR4, RTBDN, RRAGA, CYFIP2, TMEM41A, GPR3, IRAG2, TOX2, DNAJC12, DCAF11, KCNC2, NLK, TRAPPC13, MYOM2, C6orf136, RASAL1, CAMK2A, NECAB2, GLRX2, KCNC4, CYGB, CACNB1, PRRT3, NGEF, CRACDL, SCN2B, GLS2, CAMK1G, DRP2, SKAP2, GSG1L, PAM, HRH1, SERPINF1, TBC1D13, RGS2, LNP1, STXBP5L, SOWAHA, GGCT, BRINP2, TMEM70, COG1, WNT2B, KCNH3, SNAP25, MAP6, GAD1, SMAP2, IQSEC1, OSCP1, TRABD2A, CLUL1, CMTM4, TMEM17, CHRM4, ADRB1, DNAJA4, GLO1, WBP2, NGF, EGR2, ARF3, CBLN4, RAB11FIP5, NRSN1, PPP6R1, SLC17A7, OPN3, PAIP2, RCAN2, SLC25A4, FADS6, TPRG1L, MTCH1, DTNB, FAM131A, WNT1, APOL2, CLEC2L, SERPINI1, GHITM, ZMAT4, NAGPA, CCDC92, IMPA1, MAS1, SNPH, ARPC5L, HRH2, LDHA, MAP2K1, HTR3B, GPI, DYNLT3, MANSC1, INSM2, YPEL4, RGS4, TOLLIP, HSPB3, CAP1, HCCS, BMAL1, MREG, RCN2, ATP6V1G2, SLC29A1, PDE4A, ENOPH1, HPRT1, PITRM1, CALM2, NEFH, DGKB, C7orf25, PLPP7, CYB5B, KCTD8, WNT10B, ARHGEF4, CPLX1, PPP2R5C, KCNN1, CX3CL1, IL34, C1D, ABITRAM, BARX2, PHYHIPL, ADPRHL1, LHFPL5, PPP2R2C, PRMT8, GRPEL1, CPXM2, BRINP1, SEPHS2, PNMA8B, TRPV2, BAP1, PRKCB, HSP90AB1, CYP46A1, DPYS, UGP2, CALCB, SIAE, DGAT2, ACP1, ATG7, LGMN, ARL6IP5, DMTN, STK32C, RXFP1, ARHGAP26, ADGRA1, OGDHL, SNAPC5, STAT4, SDHAF3, BCAP29, ADTRP, MRS2, PDE8B, NUDT15, TMEM267, ANKRD29, RETREG1, HPCA, KRT222, CHRNA2, PABIR1, EXTL1, ST3GAL5, PELI3, PTGS2, PARM1, RHBDD2, PRKCD, FNDC9, FYRD1, PPP4R4, ZFAND1, TMEM132D, NME5, SLC38A8, LGI1, MYPOP, RELL2, TMEM233, TM2D2, RFPL2, PIGZ, EGR1, CASQ1, RTN3, HTR6, CA7, MKX, OSTF1, HLA-DQB2, NSUN4, ICAM5, EPDR1, POLR2K, ART3, OLR1, PACSIN1, LIMK1, SMIM11, MAPK10, KCNT1, OR2L13, HLA-DQB1, FBXL16, CPNE4, CRELD1, ASB2, CACYBP, ZFYVE28, AGBL4, PIGX, WSCD2, CAP2, FBXO9, ATP6V1H, DNAJB9, DRD5, WDR41, KCNMB2, TMEM242, CNTNAP1, NKIRAS1, NGB, MAP1LC3B, GAL, FOSB, MCHR1, PTHLH, ENTPD3, PNMA3, WARS2, FBXO34, TMEM59L, GLIPR1, GPR83, VAMP2, DGKZ, P2RX5, CCNDBP1, C12orf76, C21orf140, STARD4, PFN2, SMYD2, OSBPL3, TPMT, AP3S2, COMMD8, DKK3, RASD1, PLD3, FNDC5, MTRF1L, EEF1E1, ATXN7L3, NAA20, MCHR2, MED8, KCMF1, OPRD1, VWC2, AP4S1, DPT, IQSEC3, TMIE, ACTR1B, SYCE1, ABTB1, MAPK13, SNCA, BABAM2, TIGAR, CEACAM21, ANXA6, NMU, CMSS1, CRTAC1, MDH1B, TCEAL1, PRKN, PPIP5K1, GNG13, PRTN3, MDH1, NAPA, HTR1D, STAMBPL1, SLC22A17, SCN4B, BAIAP3, CKMT1A, MAPRE3, SPRYD7, GDE1, TUBA1B, SCN1B, GCNT4, AZIN2, PNCK, SUSD4, KLK5, GBA1, PDE2A, KCTD1, ITPKA, GNA15, WARS1, KLF16, THY1, NPPC, PIM2, COQ10B, P2RX6, SKP1, CACNB2, KCNJ4, SPTSSB, HTR2A, PSMG1, ICA1, NPAS4, VWA5A, KIF17, TRPM2, SYNPR, PGK1, EGR3, OCIAD1, SLC32A1, TAMALIN, COPS8, PANX2, SYT17, PDE1B, GALNT14, OSBPL1A, RNF157, RHEBL1, NSMCE3, SLC30A3, SLC67A1, PCARE, GPR61, NRGN, CHN1, VAPA, CORO6, RANGAP1, SMYD3, KCNH4, CYCS, RAPGEFL1, AP2M1, RDH12, ADCYAP1, ADAMTS8, MLXIPL, YARS2, TNFSF9, SNX32, ARMC10, NMRK1, KRT5, YPEL3, SULT4A1, ARC, LYPD5, SNCB, CAMK2N1, SMAD3, TAFA4, CPNE5, TOMM34, TPD52, CDK5R2, MAP1A, UQCC1, PEX11B, PLA2G12A, YAF2, GFM2, HIPK4, CHCHD7, CA10, TUBA8, SYP, EPHX4, MRAP2, GJD2, RASGEF1A, STAC2, FREM3, PHF24, NDRG4, CTXN3, CALB1, ADAMTSL2, AVPI1, PRKCG, DDN, CAMTA2, PKIB, LPCAT4, YPEL5, BORCS5, SV2C, VIP, IFT57, CTSB, MYADML2, IARS2, RPH3A, LYSMD2, STYK1, GOT1, SVOP, MPP7, SCG5, KCNS2, CHRD, KCNJ9, PVALB, SLC6A7, SMIM43, INPP5A, NRSN2, DGKA, RAP1GAP, TYRP1, RAB37, UBE2B, ABHD12B, SRD5A3, NRXN3, OR14I1, BAG2, C3orf18, CREG2, FBLN7, SYNPO, STAR, ANXA11, NPAS2, CREG1, PWWP3B, NRG4, NCS1, ABCG4, MGAT5B, SLC7A4, B3GLCT, ABLIM2, MAST3, WNT10A, COMMD10, VGF, YWHAH, PACRGL, IGSF8, PRKAR1B, KCNF1, SUCLA2, GABARAPL1, BNIP3, STRIP2, AK5, GABRD, GPR141, KCNMB4, CHRM1, CALM3, RASD2, TWIST2, KCNH1, COX11, CCK, TMEM38A, IFITM10, OAT, CPNE6, HLF, KCNK13, RASGRF2, TPBG, LIAS, PINK1, CDIP1, EHD3, KCNG2, REEP5, CRH
Column: 12031_2015_641_MOESM9_ESM.xls-Sheet1-Unnamed_12

Genes (227): ASIC1, ZNF514, DIS3L2, OBSCN, ZNF862, TOP1MT, RBM19, ITFG2, BANP, SMG1, MAT2A, NYNRIN, GPATCH1, PHKA2, KDM6B, PHF2, TRANK1, BAHCC1, SETD1A, MAU2, SYNE2, IGDCC3, KAT6A, SEMA4C, ZNF384, TRRAP, CHAF1A, NDST2, NUMA1, CEP250, PRPF40B, VN1R1, ZNF500, ZC3H3, ZNF646, QRICH2, PRRC2A, NPHP4, ATN1, RBM14, WSB1, SETD5, AKAP8, WDR55, UNKL, RAD54L2, ZFHX2, ZNF598, NINL, BAZ2A, DMTF1, RBM5, ADAMTS10, TTLL5, TSSK3, EEF2K, NPR2, ZNF337, NUP188, CHFR, ZNF552, SRRM1, MLXIP, GLB1L2, ABCF1, MED12, CLK2, STK36, AKAP17A, ZNF382, COG7, ANKRD10, CRAMP1, POGZ, CAD, BRD9, GON4L, DHX38, KMT2C, DSCAML1, CSAD, DIP2A, MIER2, IQCE, ATP8B2, CEP164, ZC3H11A, SART3, KMT2A, WDR59, INO80, ADCY6, SIRAL2, DIDO1, VASH1, CACNG7, MICALL1, NXF1, ZNF785, DDX17, ZNF587, ZNF783, CBFA2T3, CDK3, FAM193A, NSUN2, ARHGEF18, PTPN23, EHMT1, HOOK2, MAMDC4, HNRNPUL1, DNASE1, SPEN, CCNL2, AMOTL2, CNOT3, PCNT, KHDC4, MAPKBP1, RALGDS, ZNF251, ANKZF1, GPATCH8, ZNF497, WDR91, TRPV1, JAG2, EP300, CREBZF, MCM3AP, RANBP10, GDPD3, DCAF16, ANKS1A, SLC39A7, USP28, SLX4, TCOF1, STAT2, ZNF574, MLLT1, GTF2IRD1, ZYX, TXLNA, CROCC, ANKDD1A, TSSK2, SUPT5H, SFSWAP, IL3RA, KAT6B, IFT172, PLXNA3, SRRM2, SMPD4, HPS4, DOT1L, MST1, GJC1, TTC31, PHRF1, GIGYF1, MICAL3, CDK5RAP3, TRAF2, MASP2, EHMT2, MAP3K3, GRK5, RAI2, SCAF4, IGF1R, PLA2G4B, NCKAP5L, HIC2, KRTAP5-1, ZNF70, ZMYND8, NFRKB, TNRC6C, CPSF1, RBM33, YY1AP1, LAS1L, ATP13A1, MYO19, DNMT3A, WDR6, EP400, WDR90, TRIM45, ZNF609, BRD8, GARRE1, PLCG1, PKD1, INTS3, SRCAP, JMJD7-PLA2G4B, C2CD3, MTCL2, SLC4A5, SUN1, TMEM145, CEACAM19, PLCXD1, ZNF835, PLXNB2, BICRA, WIZ, CDH4, PCNX3, ANO8, PCSK7, LZTR1, DTX1, PHC2, SMG6, ZNF343, ZNF526, TSC2, DGCR8, CCDC57, GTPBP1, ATXN2L, INSR
Column: 12031_2015_641_MOESM9_ESM.xls-Sheet1-Module7

Genes (224): AMOTL2, HIC2, RBM33, ZNF783, NINL, AKAP17A, GTPBP1, KMT2A, CACNG7, GPATCH8, BAZ2A, KDM6B, WDR6, ZNF384, DHX38, VASH1, SRRM2, ZNF500, ZNF343, C2CD3, RALGDS, ANKZF1, PRPF40B, MICAL3, MICALL1, ADAMTS10, WDR55, ATN1, CEP250, MAPKBP1, CRAMP1, BICRA, KAT6A, GTF2IRD1, MAU2, IGDCC3, DSCAML1, ZC3H3, EP400, GDPD3, NXF1, UNKL, AKAP8, BRD9, HPS4, TCOF1, SYNE2, NDST2, GARRE1, WDR90, ATXN2L, WDR91, MED12, TRANK1, PLXNA3, DIS3L2, NPIPA5, MAT2A, RANBP10, SFSWAP, ZNF598, DNASE1, ZC3H11A, DOT1L, ZFHX2, RBM5, USP28, TTLL5, PLA2G4B, DMTF1, PKD1, MAP3K3, SRRM1, IFT172, CROCC, GPATCH1, ANKDD1A, DIDO1, IQCE, ASIC1, STAT2, COG7, TTC31, DCAF16, GJC1, MCM3AP, INTS3, HOOK2, TNRC6C, PLCXD1, PLCG1, DIP2A, MIER2, EHMT1, NPR2, SRCAP, CSAD, PHKA2, KHDC4, ZNF514, SART3, LAS1L, DGCR8, RAI2, TOP1MT, ZNF337, PHF2, STK36, TRAF2, PCSK7, TSSK3, MLXIP, SLC4A5, ANKRD10, ANO8, IGF1R, SUPT5H, JMJD7-PLA2G4B, QRICH2, PLXNB2, ZNF70, DDX17, MTCL2, SUN1, PCNX3, FAM193A, PHRF1, POGZ, ZNF587, SEMA4C, TSC2, ZNF862, CHAF1A, ZNF835, RBM14, SMG6, ZNF646, RBM19, NCKAP5L, SCAF4, NYNRIN, CCNL2, ZNF609, MAMDC4, TRPV1, TRRAP, PHC2, IL3RA, HNRNPUL1, RAD54L2, ZNF574, SLX4, KRTAP5-1, ZYX, CCDC57, ADCY6, ATP13A1, ZMYND8, ANKS1A, MASP2, CNOT3, TXLNA, WDR59, BRD8, CDK5RAP3, CAD, SPEN, PTPN23, WSB1, TRIM45, NFRKB, DTX1, NUMA1, CEACAM19, TMEM145, ITFG2, CEP164, TSSK2, SETD1A, EP300, KMT2C, SLC39A7, EHMT2, CPSF1, PRRC2A, BANP, ZNF785, YY1AP1, GIGYF1, MST1, SETD5, ARHGEF18, NUP188, SMPD4, JAG2, ATP8B2, CBFA2T3, OBSCN, LZTR1, CHFR, CLK2, PCNT, SIRAL2, DNMT3A, ZNF251, GLB1L2, ZNF497, ABCF1, MLLT1, GRK5, INSR, CREBZF, ZNF382, ZNF526, NSUN2, WIZ, SMG1, INO80, CDH4, VN1R1, EEF2K, NPHP4, KAT6B, GON4L
Column: 12031_2015_641_MOESM9_ESM.xls-Sheet1-Unnamed_14

Genes (202): GLTPD2, USP5, MAEA, RXRB, MED10, ASNS, LDOC1, EBNA1BP2, MCOLN1, ATG5, TM2D3, TAC3, CITED2, P3H3, RPRML, GLRX, APBB1, TAC1, ARFIP2, B3GNT4, DYRK1B, C1orf52, DUSP26, CYP4X1, GRM4, ABCB9, GNPDA1, RPP14, TMEM266, SPON2, RFK, GAL3ST3, RNF187, THAP10, RTCA, GGT7, RNF8, STOML1, PITPNM1, MMP17, ACHE, KHK, CNRIP1, PIP4P1, HS3ST1, CRHBP, CLXN, CDK16, ZNF540, BEX1, C2orf80, PICK1, TTC9C, DIRAS3, RABIF, KIFC2, CTXN1, ABRACL, TFR2, FARSA, PNOC, OPTN, SYT5, MED6, SENP8, PPP1R11, DENND6B, RHOF, RPP25, SNAP47, BEX2, TMEM14A, ASB6, PPP5C, CPNE7, FKBP1A, SLC37A4, MC4R, YBX2, CYP2E1, INIP, TSPAN17, CARS1, PARP2, KATNB1, NAB2, MAN1B1, THOC3, DEDD2, ARF1, RTP5, FAM219B, CRYM, SUMO3, COG8, MSANTD1, APBB3, ALAS1, RMND1, AARD, TMEFF2, TNK1, GSK3A, MTX2, GFRA3, PPM1M, PSD, C1orf74, H2BC26, GET4, RNF175, ORAI2, BCAS4, ARL6IP1, GPR22, PPP2R5B, RND1, DRC5, GOLGA7B, NPY, SLC2A6, ELK1, VSIG8, TMUB2, STARD5, MRPS30, FKBP1C, CACNA2D2, DDX1, SGSM3, JMJD4, TWF2, KCNAB3, SFRP5, MPV17L, TRIM72, TTC39C, DPH2, CALB2, TRIM7, RNF41, ATG4B, GDPD1, CPT1C, ANAPC7, FAM241B, TOMM40L, STMN3, SEMA7A, DHDDS, EEF1A2, GUCA1A, SNN, PANK4, REEP2, HCRTR1, KCNH2, ANKRD54, PPP2R2B, ACOT7, LRRC73, C17orf75, WSB2, ABHD16A, RIT2, LRRC14, EIF4A2, PPP1R37, UBL4A, TIMM17A, PRAF2, PPID, ASB13, DUSP2, MAP2K5, ELP3, RDH13, EID2B, CHST2, AMN1, SLC10A4, ARRB2, NR1I3, ULK3, PGAP3, DNAL4, TACR2, DNAAF19, RBM18, RUSF1, TMEM177, AP1S1, ZCCHC12, TOMM20, HSPA8, FABP3, SST, MMD, C19orf12, CORT, BEX5, EID2
Column: 12031_2015_641_MOESM9_ESM.xls-Sheet1-Module8

Genes (205): EID2B, PPID, MAP2K5, CORT, GAL3ST3, SARS1, LRRC73, OPTN, SUMO3, THAP10, CYP2E1, CPT1C, MMD, YBX2, APBB1, C1orf74, CALB2, DYRK1B, CPNE7, GUCA1A, CDK16, PITPNM1, GLTPD2, EIF4A2, HCRTR1, MED10, PPM1M, TAC3, USP5, CITED2, NR1I3, TMEFF2, DIRAS3, DNAL4, PPP1R11, SYT5, TACR2, DRC5, TRIM7, REEP2, PARP2, BCAS4, FKBP1A, WSB2, KIFC2, RPRML, C1orf52, CRHBP, SLC2A6, DEDD2, MRPS30, RTP5, DENND6B, SLC37A4, TOMM20, FAM219B, ZNF540, RPP25, ALAS1, DUSP2, RUSF1, TMEM177, ZCCHC12, PPP2R2B, CHST2, SGSM3, MTX2, RMND1, ACOT7, ARL6IP1, TM2D3, TTC39C, STMN3, ORAI2, RDH13, TRIM72, DUSP26, ANKRD54, CTXN1, PICK1, MED6, FARSA, RXRB, FKBP1C, NPY, CRYM, TMEM14A, B3GNT4, THOC3, TFR2, KCNAB3, CENPS, GOLGA7B, APBB3, TSPAN17, SPINT2, ATG5, GDPD1, EID2, TMUB2, PPP1R37, PNOC, RNF8, MAN1B1, STARD5, RFK, RND1, BEX1, ARFIP2, SENP8, TTC9C, ULK3, RBM18, SPON2, CLXN, RNF41, NAB2, EBNA1BP2, PSD, DHDDS, MAEA, ARRB2, ELK1, PIP4P1, EEF1A2, ASNS, GLRX, FABP3, RNF175, ABRACL, STOML1, TIMM17A, ABHD16A, ELP3, PANK4, JMJD4, GFRA3, TNK1, UBL4A, GPR22, MMP17, RIT2, HSPA8, RNF187, RPP14, AARD, C2orf80, CYP4X1, P3H3, MC4R, AMN1, GGT7, GNPDA1, SEMA7A, GSK3A, KCNH2, DPH2, BEX2, SNN, MCOLN1, RTCA, FAM241B, ASB13, ACHE, GET4, H2BC26, SNAP47, TAC1, C19orf12, MSANTD1, ANAPC7, KATNB1, SFRP5, ATG4B, AP1S1, C17orf75, CNRIP1, TOMM40L, HS3ST1, N4BP3, SST, KHK, PRAF2, LDOC1, SLC10A4, ABCB9, CACNA2D2, COG8, GRM4, PPP5C, PPP2R5B, LRRC14, RABIF, RHOF, ASB6, CARS1, BEX5, ARF1, MPV17L, TMEM266, VSIG8, DDX1, PGAP3, INIP, DNAAF19
Column: 12031_2015_641_MOESM9_ESM.xls-Sheet1-Unnamed_16

Genes (592): ELOC, UFSP2, RPL37, PMVK, PSME2, RPS21, PFDN6, PRDX4, LTO1, CMC1, C1orf21, URI1, LSM4, TMBIM4, PSMG2, OSTC, ERCC1, INO80C, SSR3, HRAS, SF3B5, MRPL47, ARLN, MRPS21, ARV1, ANAPC4, ATP5MF, TAF13, JTB, POLR2G, ZNHIT1, ECSIT, CFAP53, EEF1AKMT1, NDUFB1, GPX1, MTERF2, DRAP1, MNAT1, UFD1, GAR1, IFT27, SUCLG1, MRPS18C, ADH5, CARS2, SEC61G, ZRSR2, NSL1, ANXA1, PSMB4, PARL, SIRAL1, CUEDC2, PSMC5, MLH1, MYL6, NUDCD2, PGAM5, RPP21, PPIB, C2orf76, RABAC1, C1orf50, SSU72, CGRRF1, SAT2, GMNN, FAM228A, MRPS24, LSM5, EXOSC8, HSD17B10, METTL23, COPS6, SH3BGRL3, ATP5MJ, LAPTM4A, RNASEH2C, BATF3, CDC42SE1, FUOM, ANKRD37, ELAC1, TIMM10, HIKESHI, SLIRP, PNMT, GON7, GINM1, STK16, RPS23, PPA2, COPS5, AVEN, C6orf52, HSBP1, CIDEC, POMZP3, NDUFB11, SAP18, KCNE2, CLN5, SPG21, CHMP2A, PLAAT1, CWC15, SCNM1, DEMA1, STYXL1, NDUFS4, DPM3, ATP5MK, ATP5PB, NDUFB6, ATP5IF1, AMZ2, TAF12, H1-4, ATP5MG, NKAP, DNAJC19, DPY30, C18orf32, MITD1, NELFE, ELP4, NDUFV2, HEBP2, CCNB1IP1, WDR53, RABEPK, RNF7, ANP32B, SNAPIN, GTF2A2, ASTE1, ALG8, CRIPT, ALG5, EXOSC1, GTF3A, PDCD10, EIF2B4, GEMIN6, FRG1, PDCL3, PPCS, FARS2, TXNDC17, TXNDC12, UQCC2, TMEM258, CRYZL1, ZFPL1, PPP2R3C, UBE2L6, EFCAB11, ELP6, RPL37A, SFR1, ANAPC11, COX19, TMEM128, NFU1, MEA1, SRA1, SLC25A5, MRPL11, PFDN2, ZNF394, H2AC8, COA6, ANAPC16, UQCRH, PSMA2, GPKOW, DMAC1, PPIL3, MICU2, MRPS15, PEX2, NME1-NME2, CRLS1, TCEAL3, THOC7, HAT1, GLRX5, TCP10L, DNPH1, NDUFA1, ARL3, SNUPN, BANF1, RPL36AL, CHCHD1, UNC50, REXO2, NDUFA11, SLC25A3, HSCB, YBEY, PIGB, NDUFB7, NAA10, TBCB, GPS1, URM1, FNTA, UQCRB, CZIB, PARK7, MYDGF, POLE4, MORN2, TCEAL8, NDUFS5, COMMD1, PAF1, IFT20, TXN, NDUFS6, H4C3, ARL16, LSM3, MRPS11, ILKAP, RPL34, SPAG16, FAM149A, ADISSP, RPL21, MRPL15, EIF3K, STX18, PSMB5, POLR2F, PTS, SNRPG, SHLD1, MALSU1, TIMM8B, KPTN, CD58, BUD31, TRMT112, POP5, MRPS9, TMEM126A, SAP30, LTA4H, MRPL32, PSMA3, SEC11C, PRORP, TMEM160, ATP5F1E, NOP10, ATP5ME, COMMD6, IMMP1L, COQ5, EIF6, ATP5PD, PTRH1, MTIF3, POLR2I, DNAJC17, NDUFB3, C12orf57, FEZ1, CHMP4A, ITGB1BP1, FUNDC2, SDF2, COA3, PIH1D1, HMGN3, VTI1B, BOLA1, BAG1, DNAJC1, ZCCHC9, RPL23A, UBE2L3, CFAP298, PIGP, RPS7, PHPT1, DIABLO, ZNF32, SPAG7, STK17A, SNAPC1, INPP1, MRPL40, HSPE1, MRPS7, RWDD1, SFXN4, LAMTOR5, BKGD, MRPL13, MRPL14, RWDD3, RBP1, MAGOH, RP9, PSMC2, CIAO2A, VRK2, UQCC4, PTRH2, EIF5A, PSMC3, CHID1, TRIM39, LXN, SRP14, NEDD8, COX6A1, TMCO1, MESD, WASHC3, ATP6V1G1, FLOT1, AK2, PSMD6, CFAP36, WDR74, BACC1, EXOSC4, ELOB, SEC62, ATP5PF, DDX59, TPPP3, H4C5, PSMA7, GLT8D1, CKLF, CENPQ, PTCD1, BUD23, LYPLAL1, TOMM6, SDHAF2, ELP5, PSMB1, EBPL, LARP7, RUVBL2, DUT, UFC1, RPS27L, SPCS1, LAGE3, YIPF3, PSME1, METTL5, VCF2, VPS28, POMP, MRPL18, HYPK, FAF1, POLR2H, NDUFAF8, NSMCE4A, MRPS17, UBE2E1, TMA7, ANAPC15, WDR25, NSA2, PSMB3, NDUFAF6, OARD1, PRIMPOL, MDP1, COPE, DARS1, PPP1R7, OXSM, SNAP29, CTNNAL1, NDUFAF2, PTRHD1, IFT25, DNTTIP1, LYRM4, TSLIG1, YIF1B, PEX16, SELENOH, MRPL58, TBCA, MNS1, MRPL39, FAM229B, ZNF771, RPL38, EIF2S2, MRPL36, MRPL27, TIMM21, MRPL33, NUCKS1, APTX, POLR2L, CHMP4B, TP53I3, METTL18, MRPL51, NDUFA6, PRDX5, NHP2, PDE6D, TOMM5, NUP37, RPL9, H4C8, COMMD5, FAM133A, KRCC1, COQ6, SNRNP35, MED31, BRIX1, FH, NSMCE1, RPS27A, CDC16, RPL31, SCCPDH, RBM34, RPL22L1, BEX3, DCTN6, SSR4, BET1, KGD4, SYCP3, TRMO, TEX30, LIN37, BRI3, NIT2, EMG1, SMIM7, RPL26, CCNH, ERH, TTC32, MYG1, CNIH4, NDUFA12, HYI, CCDC59, ATP5F1C, DPM2, TPT1, AKAP19, RBIS, IFI27L1, EDF1, EIF1, SAP30BP, DUSP23, MRPL46, TPRKB, ZCCHC17, ECRG4, DRAM2, RPL41, NGDN, CALR, BORCS7, ZFAND6, TMEM116, ADK, CNPY2, CFAP96, STX8, MCEE, COX7C, NDUFB5, UQCR10, RAB43, MRPS28, UXT, RNFT1, AIP, ISY1, BCCIP, FAIM, IFI44, TCEA2, VRK3, LSM1, SMIM19, TRIM69, LRRC34, DHX32, GKAP1, SUPV3L1, TMEM60, SPCS2, NAP1L1, NSMCE2, RAB32, POC5, RPS12, POLR3GL, COX7A2, ATP5PO, CENPN, PSTK, CCDC85B, IFTAP, SNRPD3, SSNA1, ASF1A, BRD7, PSPH, PROCA1, SNRPD2, TIMM9, RPP38, TOMM7, AK1, NABP2, ACOT9, MRPL21, DNAJC15, RNF114, PIGF, MRPS31, HAX1, NUDT2, PRKRIP1, CUTA, NOPCHAP1, PIN4, AIMP1, MRPL22, SURF2, APIP, SUPT4H1, CIAO2B, CMC2, ELOF1, MRPS33, MYL5, MPC2, PFDN5, UQCC3, ZNF226, PIGY, CCDC106, NTAN1, RBX1, SCG3, ZNF404, NME2, MFF, UBL5, SCAND1, EMC7, PRR4, RPL30, RPS28, CLDND2, TRAPPC2L, TMEM126B, RPS20, AKIP1, MRPL52, RNF25, GFUS, COX16, ITGB3BP, IFT43, PPIE, VPS25, PRTFDC1, GABARAP, RBBP8, TXN2, MPDU1, NUDC, AIFM1
Column: 12031_2015_641_MOESM9_ESM.xls-Sheet1-Module9

Genes (596): PDCD10, ARL16, SNRPD3, ANAPC15, AMZ2, SCCPDH, NSMCE1, PDCL3, MLH1, JTB, TCEAL8, C1orf50, NAP1L1, TEX30, NIT2, RPL30, SNRPG, DNAJC17, ANKRD37, ATP5F1C, ZNF771, ELAC1, RPS13, RPS25, SAP18, ANAPC16, LYPLAL1, PET100, PPIL3, METTL18, MRPL14, PRDX5, ILKAP, TAF13, PSMC2, SUPT4H1, APTX, ARV1, RNF25, PRIMPOL, IFI44, RNASEH2C, UFSP2, C6orf52, EBPL, UQCC2, HMGN3, ADK, NUP37, FAM133A, CFAP298, SEC61G, ANAPC4, GTF3A, PARL, HIKESHI, CFAP96, PEX2, ADISSP, RPL37, PIH1D1, ATP6V1G1, SELENOH, KRCC1, NDUFB5, TCEA2, PAF1, RPL34, EIF3K, SNAPC1, CUTA, ERCC1, BUD23, EIF2S2, SH3BGRL3, HEBP2, NUDT2, CZIB, FUOM, SURF2, IFT20, UQCR10, OSTC, SF3B5, COMMD5, GLRX5, PTRH2, PSMB4, MCEE, PSTK, KPTN, GEMIN6, H4C8, RUVBL2, ATP5IF1, RAB43, CRIPT, SSR3, SCG3, UNC50, RPL26, EIF6, OARD1, TOMM7, RPL22L1, RNF7, COX19, STX8, PIGF, COQ6, CHID1, CWC15, MEA1, VRK3, SFXN4, BAG1, STK17A, SEM1, NTAN1, BRI3, ATP5MJ, NKAP, PPP1R7, HYPK, MRPL51, ATP5MF, SDHAF2, SRP14, SNAPIN, HSPE1, PEX16, RPL23A, COX6A1, DARS1, NDUFS5, AKAP19, CCDC59, MRPL15, H4C3, YIPF3, PPA2, FAF1, LTA4H, BEX3, RPL21, FARS2, RNF114, INO80C, DNPH1, ELOB, HSBP1, PSMB5, CRLS1, ZNF404, UQCC4, ACOT9, NUCKS1, MPDU1, MDP1, SNRNP35, TMEM60, PRORP, RPL9, GABARAP, IFT43, GTF2A2, ECSIT, CENPQ, CIAO2A, NUDC, CENPN, RPL31, ATP5PD, MITD1, TOMM5, DMAC1, SLC25A5, PPIB, EXOSC1, PLAAT1, ZNF32, ELP6, TIMM8B, DEMA1, RABAC1, AVEN, CCNH, ELOF1, NDUFAF8, VRK2, RPS21, DDX59, URI1, UFC1, NELFE, OXSM, CHMP2A, PPIE, MED31, SMIM19, NDUFA6, MRPL22, NGDN, RPS20, AK1, PSMA3, UBE2E1, SHLD1, CKLF, SEC11C, AKIP1, ELOC, METTL5, ISY1, TRIM39, LSM5, ARL3, ATP5MG, NDUFA1, IFT25, SPCS2, POMP, NDUFB3, SAT2, MRPS18C, DNAJC1, MYDGF, C2orf76, PTS, TRAPPC2L, CTNNAL1, POMZP3, STX18, UQCC3, SIRAL1, NDUFA12, RPP38, EEF1AKMT1, RWDD1, AIFM1, FAM228B, TPRKB, ITGB3BP, PRTFDC1, ATP5MK, ATP5ME, SMIM7, MRPS15, KRABD1, DUSP23, BORCS7, PSMA2, MYG1, FRG1, RPS23, VPS28, TMEM116, COX16, FAM229B, POLE4, CLN5, FH, C18orf32, DNAJC15, MAGOH, PSME2, NUDCD2, GINM1, MRPL27, DHX32, EIF5A, SUCLG1, DUT, COPS5, RBIS, PPP2R3C, EMG1, COQ5, YIF1B, TRMT112, SSNA1, REXO2, MYL6B, GMNN, POLR2L, MRPS33, RP9, PDE6D, COMMD1, CMC2, RBBP8, UFD1, GLT8D1, SYCP3, BOLA1, PMVK, CUEDC2, CGRRF1, EMC7, SDF2, CCDC106, THOC7, POLR2G, VCF2, MESD, PIGB, LSM4, PSMB1, NAA10, DPM2, AK2, RWDD3, ALG5, CD58, TBCB, TXN, PSMC5, ANP32B, BRIX1, TSLIG1, C1orf21, MNAT1, BKGD, WDR25, ATP5PB, MICU2, GPX1, MRPS28, HAX1, ZNF394, NSMCE4A, PSMD6, TXNDC12, DPY30, PIN4, EIF2B4, HAT1, URM1, FLOT1, SRA1, AIP, CALR, TCP10L, ANXA1, SPAG7, SPG21, SF3B6, RPS27A, NSA2, ATP5F1E, POLR2H, TPT1, COPS6, ATP5PO, AIMP1, DNAJC19, DPM3, NDUFB1, WDR53, PYURF, INPP1, LTO1, SNAP29, LRRC34, COPE, RPP21, NDUFAF2, TTC32, TSTD1, LXN, KCNE2, TRIM69, NDUFV2, COX7C, MRPL47, EDF1, MRPS9, TIMM10, STYXL1, PTRH1, SAP30, NDUFA11, TMCO1, TMEM258, PIGP, NSL1, PROCA1, DIABLO, TPPP3, SLIRP, HSCB, CRYZL1, DCTN6, TMEM126B, NDUFB6, PRKRIP1, TP53I3, PFDN5, BET1, MYL5, MRPL18, NDUFS4, CARS2, ANAPC11, COX7A2, LAMTOR5, PRR4, SPCS1, UQCC5, MRPL32, YBEY, PSMC3, MRPL58, CCDC160, IFI27L1, PXMP2, TMEM160, KGD4, EFCAB11, TXNDC17, FAM149A, LBHD1, NDUFS6, MRPL13, RPS27L, POLR3GL, NDUFAF6, MRPL11, UBE2L3, TOMM6, SSU72, POLR2F, ASF1A, CHMP4B, NABP2, CMC1, NSMCE2, GPKOW, RPS28, HYI, RABEPK, MRPL33, RPL36AL, H1-4, PPCS, BATF3, CCDC85B, RPS7, BANF1, MFF, VPS25, LAPTM4A, LYRM4, SSR4, EXOSC4, TCEAL3, UBL5, PSMA7, GAR1, SELENOF, PFDN6, SELENOS, C12orf57, PHPT1, ZNHIT1, COMMD6, GKAP1, FEZ1, PSME1, SNUPN, NDUFB11, TMEM128, CNIH4, ITGB1BP1, MRPL52, COA3, MRPS31, GON7, LSM3, MALSU1, CDC42SE1, ECRG4, FNTA, COA6, UXT, NME1-NME2, BRD7, NFU1, SFR1, DNTTIP1, PSMG2, ZNF226, MTERF2, UQCRH, GFUS, MRPS11, LARP7, LAGE3, PNMT, TMBIM4, ADH5, ANAPC10, MRPS7, NDUFB7, EIF1, MRPS17, MRPL21, UQCRB, SNRPD2, ELP5, CHCHD1, MYL6, TIMM9, SEC62, CFAP53, SCAND1, MNS1, EXOSC8, CFAP36, FUNDC2, FAIM, TXN2, SAP30BP, TAF12, NOP10, MRPS24, PSPH, WASHC3, ELP4, BUD31, PRDX4, NME2, SPAG16, DRAP1, STK16, NOPCHAP1, LSM1, RBM34, TMA7, CCNB1IP1, MPC2, MRPL40, CIAO2B, HRAS, RPL37A, RNFT1, IFTAP, MRPL39, PTRHD1, RPL17-C18orf32, RBP1, ATP5PF, POC5, PFDN2, MTIF3, ZFPL1, CIDEC, IFT27, NEDD8, TRMO, METTL23, ALG8, MRPL36, NHP2, ZCCHC9, RBX1, WDR74, SUPV3L1, POLR2I, PARK7, GPS1, RPL38, ARLN, ZFAND6, VTI1B, TIMM21, TBCA, ZRSR2, ERH, ASTE1, SLC25A3, PTCD1, TMEM126A, CDC16, IMMP1L, DRAM2, BCCIP, POP5, HSD17B10, RPS12, RAB32, MORN2, UBE2L6, APIP, CLDND2, ZCCHC17
Column: 12031_2015_641_MOESM9_ESM.xls-Sheet1-Unnamed_18

Genes (220): DENND4B, LYNX1, DCTN1, SLC25A25, WIPI2, MTNR1A, TOM1L2, LPIN1, LRRC38, RGP1, FAIM2, SCRT1, ZBTB4, L3MBTL1, PEX26, FAM53C, ZSCAN31, POFUT4, NIPA1, TMEM201, AARS1, TRIM52, PLEKHA6, FGF5, SLC35F6, NISCH, SH3PXD2A, ATG2A, C14orf132, FURIN, ANKRD52, CIT, PRPF19, FEM1A, POLA2, PDP2, STEEP1, LARP1, NXPE3, DGCR2, NPTX1, TMEM178A, PPP1R16B, SNX19, PIGL, KCNJ11, WIPF2, IFFO1, SMCR8, SYVN1, PFKFB3, DCUN1D2, IGFL4, SUPT7L, MAP3K9, MINAR1, ARHGEF2, MAN2A2, IQCC, MMS19, AKAP1, ADO, TPD52L2, RPS6KA2, SPTBN4, CAPRIN2, VAMP1, PI4KB, TMEM120B, KLF13, MSMP, UNC13B, HYOU1, ZDHHC11B, NFASC, MAN1C1, PLCH2, KBTBD11, DPH1, CPEB1, SSH1, POU6F1, VIPR1, ST8SIA5, VPS13D, SRPRA, JADE2, MON1B, C6orf89, CADPS2, IRS2, ING5, FKBP4, SETD6, RNF26, FOXK1, RCBTB1, MIGA2, KCTD14, NFE2L1, PER2, TMED4, MYADM, TPPP, SIK2, ARHGEF11, SYT2, TRAPPC9, USP31, CLEC16A, BACE1, DGKQ, LYSMD4, PHTF1, OTUD7A, ARHGEF17, RNF123, BCAS3, RSPO1, TEF, CBX7, ZDHHC5, ALKBH5, ADAMTS5, AVIL, FRMD5, HDLBP, KAT2A, PISD, TONSL, ELMO2, CLPB, HDAC8, TSPYL2, GRID2IP, BLTP2, ACAP3, NCOR2, ANKH, EXOC3, SORBS1, CLCN7, FREM1, C2CD2, GJB3, GLG1, FOXRED2, ZSWIM1, MKRN2, SLC9A1, ABCC8, PPP1R3E, BICDL1, TMEM25, BSDC1, ABCC5, MED9, ADCY3, UBOX5, DHCR24, TYRO3, ZBTB7A, DCAF8, WDTC1, GALNT12, DPP9, MPP1, PIP5K1B, TRAK1, VPS11, KCNK1, VPS53, HPCAL1, KCTD21, HR, FLII, STK35, TLL1, DYNLL2, SRP68, CLN6, CXXC5, MAN2B2, KIF1A, SYNDIG1, FXR2, ATXN7L2, CDH22, ABCF2, MPRIP, ATG13, EZH1, KNDC1, AP1B1, SMG5, GALNT9, UPF1, ST8SIA1, MICAL2, STK11IP, NOP9, CABP7, USP2, HID1, SPATA2, CALCOCO1, GMEB2, VWA7, MAPK8IP3, NCKIPSD, GPN2, PVR, GALNS, FLCN, CNTN6, FLT3, IPPK, FBH1, ADCY9, SYT12
Column: 12031_2015_641_MOESM9_ESM.xls-Sheet1-Module10

Paper: PMC4644211 (part 5 of 11)
